Paper: PMC7963335
Gene lists read by software from the paper's tables and supplementary files (Rummagene). Names were converted to human gene symbols, whatever the organism studied; row order is not kept.

Column: ACEL-20-e13315-s002.docx-1-Genes
Caption: and cultured growth was maintained for about 40 population doublings (about 20–30 passages) (Figure **S1**)  Supplementary Material  Click here for additional data file
Genes (10): ACTB, ATF3, CD44, CDKN1A, CDKN2A, FGF5, FOSL1, FOSL2, JUN, LAMB3
